Source: Rummagene, which extracts columns of genes from supplementary tables. Genes are given as human symbols even where the study used another organism, and not in the table's order.

Genes (5): GTF2H4, ILK, ST13, TP53, TUFM
Column: 41467_2024_54615_MOESM4_ESM.xlsx-Figure_8-Unnamed_0

Paper: PMC11742018
